Paper: PMC11392851
Source: Rummagene, which extracts columns of genes from supplementary tables. Genes are given as human symbols even where the study used another organism, and not in the table's order.

Column: Table2.XLSX-Discovery-Unnamed_2
Genes (8): VILL ACTL8 VASP ARHGAP25 CFL1 TMSB15B TMSB15A SIPA1L1

Column: Table3.XLSX-Genes_in_relation_to_metastasis-GeneSymbol
Genes (342): PALLD CAPZA2 ARHGEF5 PFN2 TLE6 RAB13 STARD13 MYO18A SORBS1 EPB41L1 WASHC3 TCAP OPHN1 RAN PLEK EPB41L5 EHD2 PTK2B DOCK2 CUL3 TRPV4 SPTBN1 PPP1R9A TMSB4X PDLIM4 HDAC6 PGM5 PLS3 MYO1B CAPZB RHOT1 PSTPIP2 SH3BP1 RHOF SSH3 LIMD2 OBSCN NF2 TTN WDR1 ARHGEF17 ANKRD1 RND3 TNXB TWF1 LDB3 LLGL2 TMSB10 CORO1B AIF1 CDC42EP2 PDLIM5 ARFIP2 TMOD1 ANXA1 WIPF1 CNN1 MYO6 POF1B TMSB4Y DPYSL3 MYOZ1 ACTR3 DBN1 FGD6 RAC2 ACTN2 MYH6 SSH1 FLNA MICAL2 CSRP3 SETD3 HCLS1 KLHL41 CORO7 SPTBN4 ARPC5 PDLIM3 NEB MICAL3 LMOD1 ELMO1 LIMK1 ARPC4 ROCK2 TPM1 SPECC1L INF2 CDC42BPB ARPC2 SMTN DMTN ADD2 ADD1 DLG1 PHACTR4 PROX1 AGAP2 SHROOM2 ANG RAC1 ALKBH4 EPB41L4A SYNPO2L ARHGAP6 ARRB1 CAPN3 WASF2 RHOBTB2 MNMIP1 RACGAP1 CDC42 CAPZA1 IQGAP2 ANTXR1 DAAM1 AVIL PDLIM7 LCP1 ARHGEF2 ACTR2 MYH11 ACTG1 FAM107A ENAH CORO2B IQSEC3 ACTL8 CAPG TMOD3 ARPC3 PAK1 CSRP1 MYH9 RND1 MYO5A BIN3 PFN1 FRMPD4 MYH7 MYH10 PDLIM1 AMOTL2 CDC42BPA GAS2 LIMA1 RHOBTB1 SWAP70 DAAM2 ARHGAP26 NRAP CD2AP TMOD2 NF1 MTSS1 FLII ITGB1 ARPC1A TNNT3 PSTPIP1 TYROBP KANK1 ARPC1B MYO7A CALR SHTN1 FHOD1 CFL1 DIAPH1 ACTB COBL TTC17 RAC3 ARHGEF18 EPB41L2 EPS8 CLDN3 EPB41L4B MARCKS MYH3 FAT1 PARVA MYO15A MKLN1 RND2 CAP2 EVL FARP2 ARHGAP25 IQGAP1 RHOT2 CRK MYL9 ALDOA SPTBN2 ELMO2 ATXN3 OBSL1 CFLAR MYO1D GAS2L1 SPTB GSN ARAP1 RHOQ PLEC STARD8 CNN3 VPS4A TAGLN2 AKAP11 MYOM2 ROCK1 VILL CAP1 ACTA1 FSCN2 MYO1E WASHC5 AQP1 FARP1 TNF USH1C NPHS2 ESPN DNM2 FSCN1 RAP1GDS1 SVIL EPB41 TRIP10 PHACTR2 PLEK2 ARHGEF11 SYDE1 CORO1A FGD2 SRC SPTAN1 MYLK3 IQSEC1 MYO1C ACTN3 CLN3 WASF3 VIL1 FHOD3 NEBL WAS ARHGEF10L ARPC5L DSTN LIMCH1 FSCN3 ARHGAP17 BCR DLC1 TNNT2 MYO7B MYO5C PHACTR1 MYO1A CARMIL1 PARVB ARHGEF10 CORO1C IQSEC2 LIMK2 FHL3 LLGL1 MICAL1 SIPA1L1 SCIN TRIOBP TWF2 ACTN4 TMSB15B FLNC ACTN1 ACTC1 SH2B2 MICALL2 MYOZ2 CNN2 EPB41L3 NEDD9 TPM4 NAA80 ZYX WASF1 TPM2 KPTN RHOG CYTH2 TNNT1 TPM3 WASL ARF6 AMOT EZR RHOB RHOD DIAPH2 PAWR FMNL1 TESK1 RHOH MYO19 MYH14 TESK2 SHC1 ARHGAP35 TMSB15A BRSK2 TLN1 PLS1 AQP2 FGD1 MYO1F MYL2 MRTFA VASP PDLIM2 TAGLN3 SPTBN5 GAS7 PACSIN2 CSRP2 ARHGAP12 ELMO3 DIAPH3 KLHL1 FAM171A1 SPTA1 FLNB CALD1 CTTN RAP2A KCTD13 MARCKSL1 RHOA

Column: Table1.XLSX-Sheet1-SYMBOL
Genes (432): LIMA1 PALLD PDLIM1 ITPKA CSRP2 TWF1 PLEK2 FOXJ1 FHOD3 PRKCI VPS4A PDGFRB ADRA2A PDE4DIP CXCL1 FHL3 NEDD9 ATXN3 HDAC6 RND2 CAP2 TTN MYO7B ARHGEF11 TAGLN3 EPB41L5 BCL6 ESPN TESK1 RACGAP1 BAIAP2L2 WASHC3 INPPL1 ADD2 MRAS SETD3 HSP90B1 RHOBTB1 CAVIN3 PHACTR2 ELMO3 MICALL2 ARHGAP35 LDB3 CARMIL1 ROCK1 LMOD1 TWF2 RND3 TRPV4 RAN CORO1C WASF3 KRAS NPHS2 MYO1B MYO1E TNNT2 ARPC5L RUFY3 ANXA1 PARVB MYO19 FARP2 SRC MYH6 KCTD13 SPTBN5 ARPC4 KRT8 TJP1 TF ACTA1 RHOB HIP1R CAPG KPTN ARHGEF5 MYH7 TMSB10 CSRP1 EVL PDCD10 RAP1GDS1 EPB41L2 DLC1 ABI1 ARPC1B SMTN TNNT3 CSRP3 PRKG1 OBSL1 FLNA RHOQ FAM171A1 FSCN2 TPM1 SPTAN1 MICAL2 TPM4 EPB41L1 TLE6 MYO7A PTK7 ARHGEF18 CDC42BPA PSTPIP1 ARAP1 ZYX F11R GAS7 BCL2 SVIL DMTN CNN1 CDC42BPB SHC1 TNFAIP1 MICAL1 SHROOM2 SDCBP RHOT1 EZR SCIN SYNPO2L CD2AP PDLIM4 DSTN RHOF SSH1 NF1 KLHL1 ACTC1 MKLN1 FSCN1 AQP1 LIMCH1 DAAM1 PGM5 FLNB GRB2 CAPZA2 DPYSL3 DNAJB6 AIF1 KRT19 TNF ARPC1A IQGAP1 ARHGAP12 CNN2 PDLIM2 CCL11 BIN3 DIAPH3 PLEK CAV3 TRIOBP FGD1 ARHGAP25 DBN1 BCR ABI2 AMOT MYOZ2 MYH14 PAWR ANTXR1 SH3BP1 GAS2L1 RHOBTB2 MAGEL2 BMP10 MARCKS SIPA1L1 TESK2 GHSR GSN AUTS2 WASF1 TRIM27 NPHP1 PARVA TCAP FHOD1 PLEC MINK1 TMSB4X DIAPH2 ARHGAP17 CORO1A MYO1A CFL1 CAPN3 TNXB SPECC1L ANG VASP MRTFA RAB13 MYO1F ARHGEF10 CNN3 LIMK2 NF2 CASQ1 MYH10 FGD2 GAS2 RAC1 LIMK1 SYDE1 NCK2 ACTR3 DIAPH1 MYOM2 IQSEC3 MICAL3 NCK1 TNIK ARPC4-TTLL3 AVIL CORO1B GDPD2 MEF2A ACTN1 ACTN4 BRSK2 MYOZ1 TMSB4Y DAAM2 WIPF1 TAOK2 PIP5K1C FMNL1 TMOD2 AGAP2 VIL1 OBSCN EPB41L3 USH1C RHOD CLN3 ELN ZEB2 TPM3 PIK3CA ARF6 ITGB1 PDPK1 RAP2A CALD1 CPNE6 MYO6 FRMPD4 BAIAP2 CDC42EP2 KIT AQP2 ROCK2 MYO5C SH2B2 CAPZB FGF7 MYLK3 INSRR PTK2B ACTR2 PAK1 DOCK2 TYROBP EPS8 FLNC POF1B PLS3 PAFAH1B1 CYTH2 ITGB5 PDGFRA SWAP70 MYO1D TPM2 EMP2 MYH3 NEBL NAA80 ARHGAP6 ABL1 IQSEC2 ELMO2 RHOG S1PR1 STARD13 TLN1 PFN2 ACTG1 SRF IQGAP2 PHACTR1 EHD2 AKAP11 CUL3 ARPC3 CTTN ELMO1 SPTA1 VILL CRK CORO2B WAS INF2 MYL2 RHOT2 RAC3 ARFIP2 TMOD1 PIP5K1A MSRB1 NKX2-5 TMOD3 KLHL41 ARPC2 FAT1 PACSIN2 DNM2 PDLIM5 IKBKB ALKBH4 CAPZA1 NCKAP1 EPB41L4A CALR SAMD14 FER TTC17 ATP2C1 TAGLN2 MYH11 LIMD2 PRKAR1A ACTB NCKAP1L ENAH PSTPIP2 MSRB2 PDLIM3 PPP1R9A MYO18A CXADR CAP1 TRIP10 FLII ARHGEF2 ARHGEF10L NEB SPTB MTSS1 ARRB1 RHOA NPHP4 CORO7 MYL9 SPTBN1 ADD1 CLDN3 PLA2G1B MYO1C WDR1 RHOH CFLAR S1PR2 PLS1 ARHGAP26 MNMIP1 FSCN3 PDLIM7 PDGFA IQSEC1 TMSB15A SSH3 NOS1AP INPP5K NRAP FARP1 EPB41 ARHGEF17 MARCKSL1 MYO15A ANKRD1 TMSB15B AMOTL2 SPTBN2 FGD6 ARPC5 SHTN1 ACTN2 ACTL8 TRIM32 FAM107A SORBS1 SPTBN4 MYO5A LLGL2 KANK1 WASL PTPN1 COBL LCP1 PFN1 ACTN3 MYH9 LLGL1 NISCH THSD7A PHACTR4 HCLS1 DLG1 WASHC5 HIP1 OPHN1 STARD8 CDC42 EPB41L4B PROX1 RND1 WASF2 PDCD6IP TNNT1 RAC2 JAK2 ALDOA
